Source: Rummagene, which extracts columns of genes from supplementary tables. Genes are given as human symbols even where the study used another organism, and not in the table's order.

Genes (1191): ATAD3C, ST6GAL2, CHRNA10, CIMAP1B, MRPS23, ACAP1, ATPAF1, SERINC5, BRCA2, ENPP1, CA8, ADORA3, SLA, CLDN10, GNMT, H2AZ2, PRX, LCN15, MEGF10, HSD17B14, DDX23, ZMYND8, GOLGA8M, PSAT1, CSNK2A1, NANOS1, DBT, TMCO4, POGK, TYW1B, AQP6, ITGA8, INHA, C5orf34, RNFT2, ARHGEF40, RBM3, ZNF181, FAM153A, PATL1, KHDRBS1, NCOA5, YBX2, TAF4, BLACAT1, JADE2, NBPF10, HSPB3, MYRIP, MASTL, TLR4, IFT57, MEIS3, SHROOM1, ADORA2A, CNNM3, TREM2, ERBIN, PTCHD1, MTRFR, PSTPIP2, TUBG2, BANK1, UBTD2, PTGDR2, CYP51A1, TGS1, HYOU1, MRPL30, NUDT3, ST7, SAP30L, ITPKB, DACH1, BICC1, PRKD3, RRAD, TNFRSF4, BCOR, IFNLR1, MBTPS2, PCDHB2, OLFM1, RAB37, TEAD2, TFDP2, CCDC88C, HBB, INSYN2A, EIF4E2, GPT, ENTPD7, UXS1, NRSN1, SLC45A3, RFESD, TAC3, HSPB7, MYOM2, WDHD1, NLRP2, GRID2IP, LILRB5, GPNMB, UGT8, ERFE, HGF, ABCC11, P2RY2, FKBP11, DDX19A, GLUL, CENPE, UBIAD1, CARMIL1, FUT4, TMEM26, SH2D4A, FANCI, NOS2, GMNC, ADAM9, FAM171A1, IKZF4, GNPDA2, UBQLN1, SLC16A6, PLCD4, ALOX12B, OGFRL1, FNDC5, METTL23, DRGX, KLHL14, CLEC18B, ZNF485, RXRG, ADD3, ATP2B4, MYO1B, ITPRID2, SCIN, TMEM181, CTCF, MSTO1, SUMF2, LOXHD1, CROT, LTBP2, NFATC4, RIOK1, KANK2, ABI3, RAB17, QSOX1, MYRF, PRLR, CCDC85C, TMEM44, SDC2, BMP2K, RIMS1, B3GLCT, ZBTB14, OLFM4, VMP1, MDK, NGB, BCL2L11, RDH13, KDM2A, KCNJ16, TRARG1, TBC1D20, BPHL, PMF1, HLA-DPB1, SLC30A1, C2, GPR139, PCYOX1L, ZNF883, KIF13B, ASXL1, LOX, MITF, NRIP2, OGA, CENPO, H2AC15, PIP4K2B, CARHSP1, SHH, CD8B2, PCDHA1, HLA-DOA, KIF19, MS4A14, SIRT1, FBXO17, PPM1M, H3C3, EXOC1, LGI2, CGNL1, ZNF610, NOX4, RHCG, DYRK3, MDGA1, MMACHC, SGO2, MYO10, PHF14, SGF29, SPAG9, LAMB1, LCA5, CPQ, SLC4A11, LDLRAD3, TRPC3, CPNE9, SMARCA1, PILRA, TMEM223, AEBP1, GHR, RAB6C, EMB, SCD, SEPHS1, TASP1, SLCO3A1, NFKBID, TBXAS1, PIWIL4, GOLGA8S, GGA2, CAB39L, PTPRQ, PHYHD1, FOXP1, SLC25A41, RPP40, CDNF, APOL3, GAB3, KAZALD1, CPOX, CREBL2, SLC1A1, AVEN, MAN2B1, SEMA3D, CYP2S1, ADAMTS2, TMEM263, MTFMT, TFCP2, SLC25A26, QTRT2, NRXN3, IL36R, HNF4G, UBAP2L, SASH1, TRAF3IP3, HERC6, UTP18, RFX5, GINS1, SPACDR, TEX29, ZNF682, NRG4, IL15, RERG, ARK2C, SLC44A1, TPD52L1, PDIA3, RNASEL, OGG1, MYL3, CCNJL, SSC5D, TDRD9, KLC3, DKK3, FOXRED1, SLC35G1, BMI1, SERPINE1, LPAR4, CDCA5, SPRED3, CDKN2A, SCRN1, SIM2, ZNF816, ZNF442, TRIM67, MTG1, PRTN3, VAV3, KCNMB3, HBP1, F7, HOMER3, SCRN2, CLDN23, ALDH1A1, BDNF, WNT4, MCOLN3, CD84, TRAPPC6B, TMEM209, COL8A2, ATXN10, SLC7A2, VPS26C, LIN28B, HS2ST1, ITGB7, MCM6, ZRANB3, RGS22, TAGAP, IPO11, TNFSF8, FAM89A, OGFOD1, TEX10, TLE4, GIPC3, POC1A, PPEF1, ELF1, TIMM8A, TMEM47, DEPDC1B, MCCC2, BMP8B, GRAMD1C, DLG5, FECH, GBA2, SLC25A16, RAB29, TSPAN11, FRMPD2, RASSF8, ERICH1, KCNN3, TPGS2, ASAP1, EDN3, SRRT, TMEM143, CDK18, NUFIP1, KCNJ5, PLAGL1, FOXN3, WDR76, POLR1G, RNF113A, TFB2M, TATDN3, AUNIP, PNPLA5, MECR, AP2B1, NR4A2, CTSH, PSMA1, DCAF16, CEBPZOS, ZNF639, CC2D1B, FBXO5, HDX, MATN3, STAG1, VIP, CD37, GPCPD1, WDFY2, ABHD11, SNX24, LRRC59, NEU3, PEX7, SPP1, SLC25A18, SP3, PDZRN3, GJA1, AKAP19, DDIT4, NR2E1, PRKG2, IFIH1, MRPL42, NPNT, WDR36, EFHB, DYDC2, CYP4F3, PLEKHB1, CPED1, CENPH, SHISA6, GKAP1, CLEC5A, GRAMD2B, TMEM150A, P2RX6, EZR, RENBP, GOLM1, SYTL4, SFRP2, SERF1B, SAMD4A, SLC25A30, CCT6B, NPY1R, UPP2, SUN1, TMEM220, COL21A1, LINC02798, ME2, DOCK5, SEH1L, MIPEP, APOBR, SLCO2A1, P3H2, ONECUT2, ABLIM1, ZDHHC23, SPSB2, MAP1LC3B2, MAMSTR, MRPS22, NUTM2D, CCDC152, FMO2, MAF, DRD3, AGFG2, TARS2, METAP1, FANCE, PALLD, ZWINT, PRKG1, RUNX3, CREB3L1, BCL2, RNF227, PLXDC2, CPS1, SLC27A6, PHLDA2, TCF19, ASB18, KLF3, UNC13C, ERMAP, GATM, VENTX, PCBP3, ANGPT1, MCUR1, GBA1, GORAB, SEC31A, TMEM97, NR2F1, EEF2K, BTG1, FAM124A, EPCIP, TENT5C, TMEM38A, ZNF267, VAMP1, TMEM119, WAC, ANKRD6, KIF5B, GABRG1, RSPO3, DUSP16, ATF7, IRAG1, CHRFAM7A, AOAH, POLR3F, TUBG1, EMP3, LTBP1, TDRKH, PARVA, BOK, RHOG, RFWD3, CISH, CORIN, PHF12, HTR1D, EPHA8, GAP43, ZNF215, XRCC2, IRF5, GPR37, USP53, TEX2, NNT, NTPCR, HPR, CMTM4, LSMEM2, SHISA2, THSD1, PDE11A, ZNF433, LRRC1, MYORG, IL18, PMP2, KRABD5, RASGRP3, PMS2, REXO5, DMGDH, CCDC69, RPRD1B, IGSF3, CLYBL, PLEKHG3, CXXC1, WFDC1, ACOT9, NWD1, TRPV3, TMEM177, SBSN, AP1S3, CCNI2, ATXN3, DPYSL3, AQP4, AIMP2, ENPP6, GCA, KLK6, MYOT, GOLIM4, MXI1, RTKN, CCDC158, ANGPTL2, HAMP, TOM1L1, RASEF, HOPX, MSH6, KIF11, MYCBPAP, MC4R, DTNA, MTFR1, TOB2, ADRB2, A2ML1, ANKRD13C, NEDD4, PGAM2, FANCC, ENAH, LURAP1, IFIT2, CPM, TMEM154, COLEC12, CERS2, HSPA2, CYP39A1, ADAMTS6, BCL6, PDLIM4, STPG1, HTR4, C20orf204, DHX33, LRRN4, ZC3H12D, ZNF740, SALL1, CYTL1, PRSS53, SLC6A9, NR6A1, WDR5B, NFS1, DYNC2LI1, DHDDS, CACNA2D4, TGIF1, WDR25, S1PR5, TBL1Y, JAK3, COPS2, MRGPRF, SLC37A2, GPBP1L1, CEP41, ARHGAP15, PIRT, THTPA, SGSM3, DUSP9, RIBC2, OVOL2, NOS1, ENO4, CHAT, CXCL16, HSD17B8, ITGAL, IRAK2, CD44, CAPN5, SNRPA1, HHIPL1, KLF9, SSPN, KCNT2, ANKRD37, ZNF44, SLC6A16, GLE1, VWDE, THSD7B, PLCE1, RNF24, DUSP1, TM7SF2, TMCC3, TLR7, PRAG1, ANTXR2, FDXACB1, DSN1, C6orf118, PIEZO2, RSPH3, WDR35, IL21R, FZD1, SAMD11, SLC43A1, TPX2, SOAT1, CATIP, PGCKA1, AIFM3, PLAA, SH3RF1, EVI2B, SORCS1, LRRC43, SYNC, RRAGB, ACY3, NPR3, ARL17A, MDH1B, SLC38A2, RFT1, DCAF5, ZNF670, MTSS1, WDR6, NDUFB5, POLR2D, CTF1, UQCC1, GPR62, NFKBIA, S100A4, ASCL1, DPEP2, HECA, ENTPD2, ARRDC2, NEBL, CA10, PKP1, GPR34, TMPRSS5, PRLHR, COX10, PLA2G4A, SPDEF, CCNI, CMTM3, SLC15A2, GPRC5B, CRY2, GRB7, CRKL, MRAS, FAM229A, AIRIM, GINS2, FGF13, GYPC, SALL2, ALG1, HMGN2, RHOQ, LGR6, C4B, IGSF5, EDN1, SEMA6D, PRMT8, AHNAK, ZNF185, RYR1, KCNQ1, RB1CC1, SLC22A1, POPDC1, PTMS, ADAT2, EAF1, LYPD6B, FABP7, PRSS16, UCKL1, MMEL1, LSP1, QDPR, CEP83, HDAC9, EGF, GNA13, DVL2, HARBI1, HBA2, GNB1, PLEKHG4, RNF43, ARL6IP6, CRELD2, L2HGDH, ADTRP, SCN5A, SAMD8, CDC42BPG, CFAP221, GMPR, ANO10, STARD13, PKD1L2, LANCL2, MRTO4, HPSE2, FBXL6, ZMYND15, GFAP, TIMP2, C20orf203, LPIN1, THSD4, ICOSLG, DCLRE1B, KCTD11, C4A, TBX18, IL10RB, PLPP2, PIK3R6, CLCA4, TTC5, SULF1, RGS1, CARD10, LRRC57, WWC1, AFG3L2, CHRAC1, IQANK1, TNFRSF18, CTSB, TCTN3, CDCA4, C1orf54, ICA1, CSRP1, SPATA20, ADCYAP1R1, C1orf87, MS4A7, SNRK, IQCK, SOWAHC, PTER, RANBP3L, CDH23, ZNF621, ACADSB, TAB2, BMP3, TOMM40L, MYBPC1, FPR3, PLIN4, DDOST, CIITA, AKAP8, C5AR1, SLC17A9, NCOA1, VIM, SMPD2, ZNF763, AHCYL2, CYB561A3, BMPR1A, ALG6, ARL9, TNFRSF21, TUT1, MOB3C, MOXD1, ST6GALNAC2, SYPL2, COL16A1, KAT2B, PALM3, CLEC2D, TG, DNAJC19, GTF2IRD2B, SMIM38, C17orf67, DDIT4L, EFS, COL4A3, ACKR2, RINT1, SIRT5, FTCDNL1, NME2, CLEC2L, RTL9, CHD3, DPH2, HLA-DQA1, PRMT2, LAPTM4B, PDGFC, CYTIP, VARS2, NKAPD1, MINDY2, PLIN5, CERS1, ZC3H12C, C3AR1, GJB1, CDK2AP1, DCLRE1C, AAGAB, CD163L1, ZNF669, SPACA6, EARS2, AGBL3, PRELP, ZMYND12, PADI2, CAMKK2, CFAP20DC, SOWAHA, NADK2, TMEM185B, SLC19A2, SRSF4, ILK, CPSF7, AADAT, RASSF3, ZNF441, APLNR, TRAPPC9, CCDC74B, FMNL2, PIK3R5, TF, ASGR2, CFAP263, TSPAN7, GNA12, OLR1, DEK, HYI, NREP, RNF130, ZNF618, OSBPL2, SIPA1L2, ARMCX5, RPL7L1, ZFP62, NOL10, PRDM4, GIPR, DDB1, CSTPP1, DDX3X, TMEM229B, COL4A4, ZNF641, MEI4, ZCCHC18, GCC1, WDR3, HMBOX1, ASPN, PROCA1, MARCO, GAB1, PSTPIP1, CD109, NUPR1, STX2, TRAP1, NYNRIN, APLN, SYTL1, AK4, CHRNA2, HBA1, PECR, QKI, USH2A, OSBPL11, ZKSCAN7, ZNF530, CILK1, DCDC2, MYC, LGMN, ADGRA3, SLC27A5, CHST6, GNG12, DDX10, ZNF395, VWA5B2, OMA1, PPP1R10, DIO3, PARD3B, HEBP2, LAMP2, ZBBX, NPTX2, MSR1, E2F3, SLC37A3, RFLNB, CSRNP1, PLPP1, LRRC39, LRIG1, ANKLE1, RNF157, BRME1, BNC2, RPH3A, OTUD1, ATF7IP2, COLEC11, SDSL, BCKDHB, PDE4DIP, UHRF1, FBXO4, ELN, EFNB2, TGFB2, ZNF169, CCDC89, IQGAP3, TMED4, ZNF627, SLC39A12, DDR2, ST3GAL6, SDS, NDUFS1, PDE5A, B3GALT9, ROR2, MAN2A2, AK3, ARSG, TCEA3, CENPV, IMMT, RPUSD3, MEGF9, PDYN, GEM, UAP1L1, ARSI, ZSWIM1, SHD, MLLT3, MARCHF8, STARD10, SIGLEC1, BTBD6, MAPRE1, WFDC2, SERTAD3, IL13RA1, ZNF280C, IGSF11, TMEM156, TTC22, HAVCR2, PKMYT1, KLHL6, SMARCD3, CRB1, CPSF4, TMEM52, PRIM1, PSD4, IRF2BP2, IGFBP5, ZSCAN16, ACACB, KCNG2, GUF1, DHRS9, SKIDA1, SCFD2, PCK1, ZNF384, ITGAX, DAW1, PLXNB1, RHOD, CRISPLD1, CYP2J2, GPAT3, LYRM7, TTC23L, LPIN2, CCL2, NLK, N4BP1, CBS, PELI2, CASS4, LARP4B, ELK3, SELPLG, ZNF704, TEPSIN, ZNF438, ANO1, BOLA3, LTF, FBXO36, CASP7, WNT10A, WDR86, AKR1C2, LCLAT1, ADM5, ST6GALNAC3, OSBPL1A, MXRA5, FZD7, DNAJC24, MTF1, NXF1, MT1F, SLCO1C1, TTC31, SH3PXD2B, C4orf54, RBM45, PSD2, ATP6V1C2, ZNF700, NCAN, KYAT3, MCHR2, MPO, TMEM80, GLI1, FRK, BCAT1, FBN3, KDM3A, NPHS1, KCNJ10, AP4S1, MST1R, PTPN21, MRPS16, CDT1, EDA2R, HYAL3, HPS4, TRIM45, KIFBP, PIGB, STIM2, SORD, SRD5A3, GLDC, COA1, PRIMA1, SOCS6, ADRA1D, KIF25, CCDC149, CXCR4, GOLGA7B, SLC31A1, VSTM4, PCNX2, NTN4, SEPTIN5, NOMO3, TMEM191B, FNBP1L, NLGN4Y, C8orf88, RAB36, ASCC1, CARTPT, ATP6V0A1, CASC3, C11orf97, POLR3C, EMILIN3, AMOT, BTBD10, ALDH1A3, CDK16, PANK2, KCNE4, TRPM3, CHP1, RMND5A, SAMD15, CD74, GAREM2, DUSP15, AQP1, SDAD1, GSR, EXO5, KIF5A, GHRHR, SMIM5, YME1L1, SIGLEC8, MTMR10, SEPTIN8, DENND11, TINCR
Column: 41514_2025_258_MOESM2_ESM.xlsx-S9B_ROSMAP_PCC_IG-Unnamed_2

Genes (1154): PHF14, TVP23A, POC5, ZNF205, LLGL2, KLF3, TFCP2, PPM1M, AIFM3, IGFN1, LTB4R2, BPHL, COL8A2, IPO11, PICK1, SNX24, JMJD7, RBL1, DKK1, FAT1, PLCXD3, KEAP1, PDZRN3, SOX12, PEPD, DDX55, PGBD1, PET100, ARF1, RBM45, RNF182, IGLON5, SALL1, MED31, PRSS53, LZTS1, SMG7, SLCO4C1, DENND2B, LYRM7, CRHR1, TNFRSF10D, TMEM273, ZNF442, RPH3A, SPAAR, PLK4, AREL1, POC1A, MSI1, RUNX2, ADAM32, ZKSCAN4, SPHK1, DPY19L1, SAMD1, SIRPA, ZNF665, SLFN13, LHFPL5, NUTM2D, DRAXIN, VMP1, NWD1, MPST, TRAIP, ZNF35, ARL8A, TPP2, CEP57, SPCS3, TXLNG, TUSC1, CEBPZOS, PTCD1, ALDH1L2, ZBTB17, CAPS2, ZNF385A, FAM167B, SIRT1, SPC24, RAB40A, WIPF2, DZANK1, CIDEA, DEPTOR, ENPEP, KLB, OR7C1, ZNF432, CWF19L1, CCNJL, SMURF1, HBB, LXN, CFAP119, PDP2, SAG, HIC1, MT1G, SORL1, SH3RF1, BLTP2, KPTN, MDK, GLI1, ETNK2, C1QL1, MRPS16, HSD11B2, SLCO2A1, ADRB2, BMP8A, KPRP, MPZ, GRHL1, TMEM115, CORO2B, ELMO2, ECE2, BCHE, BLNK, ZNF157, ASCL1, FECH, MAP3K7, HTR3A, FAM217B, ZNF790, AMD1, MAP1LC3B2, LGI2, BABAM2, BMPR1A, MAN2B2, TIMM44, HMGN2, SRM, ADNP, RBM12, LIG1, C4orf54, ARK2C, IL12RB1, GCA, RCBTB2, THSD7B, SPACA6, TBC1D1, PLEKHG4, ICOSLG, TNFRSF25, SMOC2, SRRT, AP2B1, KRT19, TRAPPC11, PDLIM7, SRSF4, TTC5, ZNF69, FAM13B, SLC16A14, RSPRY1, MEPCE, PLEKHA1, ZNF441, AZGP1, USP13, MRPL42, LEPR, PLEKHF1, ADGRG6, PGAP3, MAP3K13, CASC3, SLC26A1, CEP63, IFITM10, TM9SF4, KCNK15, FGFRL1, CCDC74B, CTPS2, TXK, LASP1, MT1H, ZNF420, KCNJ8, DNAJC2, CDK9, NEUROD6, TGM1, SGF29, ZNF14, ADAM15, PHF7, CCDC127, BDKRB2, MCUR1, SPON2, SLC25A18, ALS2, TRAPPC2B, GNB3, CCDC122, PTGFRN, GPR83, ZNF268, TNFRSF13C, ABTB2, STPG2, NXPH4, RHCE, OTOS, AHCYL2, MAD2L2, CD37, CCDC160, CDPF1, TRH, TMEM177, PGD, DAW1, BRAP, ITGBL1, CRYZ, SLC6A9, GAS2L1, MCOLN3, CLCN6, P3H4, ARMCX5, DCT, ZNF112, RBM3, NKX2-1, ARNT, NR2F1, GALR1, SH2D4A, ACY3, GJA4, OSR1, SIGLEC8, SCX, EZH1, TIGAR, C5orf34, OTUD5, LIPG, MACROD1, NCALD, YPEL3, RET, PCF11, HSPA2, TAB2, DDR2, USH1C, COL24A1, CRTAC1, C3AR1, FOXRED2, SLIT1, SIRAL2, DDN, ENDOV, PLPPR1, ACTG1, C4A, CABLES2, HACL1, ANKRD31, SHISA2, SCARF2, PNOC, GTF2IRD2B, MTG2, HBA2, ANXA11, GHDC, DEK, NBPF26, TNFRSF21, USP28, FIBCD1, DGCR2, MAN2A2, PSMD11, PNKD, SDC1, FAM177B, ARL17A, ADCY8, MCPH1, FBXL3, PARN, ZNF90, ENDOG, TGFB1, CPNE2, GRAMD1C, ZKSCAN5, VSIG10L, TCEANC, ZNF524, CLEC9A, PTPRU, CYP26B1, CINP, NAT16, EVC2, LRRK1, ZNF347, PRELP, NRAP, ADAMTSL2, UST, P2RX6, LRRC41, ANO6, DUS2, PXDC1, KCNK13, SSUH2, ZNF250, AKAP19, LRRC40, PYGB, IMMP2L, FAM163A, ANKRD37, GPT, TLR7, CENPE, ALG14, FANCD2, TMEM229B, CD248, DHX15, GPC3, STMN3, QSOX1, ZNF84, SKIDA1, ST8SIA1, ZSCAN16, FPGT-TNNI3K, CHML, MFAP3L, GFAP, DDX39A, PCK1, PRSS22, PRKG2, TXN, PRKG1, TRIR, VWC2, NFYA, TWNK, BMP8B, PI16, CSRP1, CDK2AP1, SELENOP, HTR2A, SLC25A53, PTPN1, PPP2R5C, RNASEH2C, SOCS2, RPS6KA6, ZNF836, RASL12, ARSF, HLA-DOA, ABCA1, FN3KRP, KIF5A, EDA2R, PIGB, TMEM209, CD8B2, NUDT19, ETV1, BTBD2, AKR7A3, PRKAG3, ADAMTS4, EDEM2, BBS9, SAMD4A, IMMT, BRPF3, ZBBX, TRAF3IP2, PCED1A, TCERG1L, RLBP1, CA2, RFC4, GTF2H3, PHF23, LYPD6, TH, DRGX, KLF5, TM7SF2, STK38L, SLC35F2, CCDC102A, GLE1, ADORA2A, SH3RF2, ZNF385C, SLC22A6, USP6NL, REXO4, TSPAN9, BATF, MAPK8, ITGB7, MNAT1, GSTM4, MRPL34, NPEPPS, SERTM1, RBM38, ELOVL6, TWIST1, CNRIP1, ZFYVE1, UCKL1, SPAG9, ABCA6, DNAAF10, FZD9, MIER3, RAB24, BUB1, COA6, CHST6, CYTL1, TUBA1A, PHKA1, UNC13C, CCDC149, PBX4, FIBP, MMRN1, SLFN5, HBA1, PXMP4, EIF2B1, GSTK1, TRPM6, PHYHD1, ARHGDIA, PLAA, HTR3B, P3H2, TASP1, MIER1, C1QL2, FBLIM1, PPEF1, UBASH3B, RAMP1, RGPD3, FAM161B, VCP, SGK2, TMEM107, SPIN4, ZNF366, JRKL, BDH2, ZNF547, ZNF627, AKAP1, COA1, FAM181A, RGS14, CNOT10, CFD, ZNF2, WDR55, SLC38A2, AMBN, ALKBH8, C18orf32, THUMPD2, ZNF98, TMEM14B, MAF, EMC8, ZNF229, SMAD7, HHIPL1, HS3ST4, IQANK1, NEDD9, MRAS, ZNF561, ZFP82, PHETA1, CCDC85C, FGF18, PPDPF, NUDT13, PARVA, ZNF641, TOP2B, ELMO3, ATF5, FAM43A, SIMC1, ABCG8, ZNF682, PHKG1, TPH2, PCCB, SULF2, BNC2, ALKAL2, MRPL39, SLC9A8, VEZT, SOCS4, HEPH, SPARC, OTOA, ZNF740, IVNS1ABP, SPIRE1, MAP3K5, HK3, KCNIP1, FAR1, NFATC2IP, NEU3, AP1G2, RSPO3, GABPA, OR7A5, ZFP69, RASSF3, MKRN3, EXOSC1, GPR3, SHC3, PJVK, NHERF1, AVL9, FIZ1, HPSE2, PSD2, RAI14, AK3, MRPL30, LTBP2, PTPN13, CATSPERT, DDX3X, HHATL, FMO2, SFMBT2, GIMAP5, FCGBP, LRMDA, PTGS1, DUS4L, RINT1, PCDHB7, PC, SYTL4, XRCC2, CAMK2N2, WDR86, CREBL2, SH3PXD2B, IGFBP3, BCKDK, AGFG2, PTP4A3, GFER, RBIS, IKZF1, TAFA4, NEB, POLR1B, MTF1, METTL16, C11orf97, SH2D6, RRAGB, OSBPL11, PFKFB3, TRIM4, ZFYVE19, ZNF592, TRIM5, KCNC2, AEBP1, CYP2J2, OR3A2, TMEM80, RAB3IP, CHLSN, CLCC1, ERICH1, ZNF616, ZNF227, ADHFE1, KDM3A, IFIH1, SLC15A2, PLA2G5, B3GALNT2, TENT5C, TCF7L1, POFUT3, NME2, NINJ1, RNASEL, H2AC15, ESYT1, MT1F, CADPS2, WWOX, DYNC2LI1, VCAN, SPN, HS3ST2, HECTD3, PARPBP, CRY2, PPP2R1A, LINGO2, COL26A1, PIK3C2A, SLC25A45, ADAD2, ZNHIT6, RHCG, TMEM88, HAPLN1, HK2, TATDN1, NRDC, PRSS35, SLC39A12, SEMA3C, PIGP, NBPF10, GLP1R, POLA1, ZNF566, SYT6, CYP2U1, HMGCR, ZBTB47, FZD1, RUBCNL, LDLRAD3, KCNIP3, NUCB2, BLMH, PCDHGA11, SAP30L, MT1X, ANO7, SEMA5A, ZFP62, SIRT4, EEF1AKMT2, PLIN1, TOPBP1, FRMPD1, MSANTD4, RABIF, TIMELESS, DXO, RPS2, PRDX6, SNORC, OR2M3, GPN2, SPRY4, NSUN4, NUDCD3, NFKBIA, FILIP1L, HMGA1, OGA, ADAMTSL4, LGMN, FEZF2, C3orf70, CFAP92, SSTR1, PAFAH2, TRIM45, RPS19BP1, FIGNL2, SELPLG, PIRT, MKX, CCDC32, LOC102724594, GK, GCNT1, COLEC11, PYGM, PNMT, ZNF860, LPCAT2, MEIS3, TBC1D10C, GRIN2D, SLC41A3, ZBED5, CAB39L, ME2, TRPV3, DHX32, BMAL1, B4GALT5, GOLPH3, CSKMT, PRMT9, RND3, RCVRN, GNMT, ZMYM6, MRI1, BORCS6, CMTM4, SERPINB8, SLC35C1, SEC14L2, ZNF480, SPSB4, PDGFD, CFP, DPYSL4, ANKFY1, CARD11, SLC25A22, GLUL, VPS26C, DUSP22, GPR68, ARMC5, IDE, GID4, CDCA4, DIS3, TRPM3, TAF3, GCC1, CSTF3, VAMP1, DCAF1, CCDC136, MFAP4, MLXIPL, GPR34, RIN2, RHBDD1, PRDM4, CSDC2, TCN2, ATG9B, RASGEF1B, RPL29, ALDH8A1, DMRT2, HEXIM1, SNAI3, TMEM223, ZNF726, NAGLU, MYLK, TFEC, CENPO, ZDHHC13, MTO1, CRMP1, C17orf100, TSLIG1, SDSL, CHST7, NKX3-1, SLC2A4RG, DRC8, YBEY, ADTRP, PLXNC1, KIRREL2, CARD6, RIMS4, KRT17, RAB6C, NEBL, SASH1, GMNC, STEAP1, IL36R, GPRC5B, MUTYH, SPRED1, ARSJ, ROS1, TUBB4B, PPM1H, PRKACA, ZFTA, LLPH, FAM181B, DIMT1, LRRC3, LARS2, RFX8, NPIPB13, RRAD, GARNL3, NXPH1, EID2B, FIG4, ZC3H10, MAF1, MOV10L1, TUBD1, OSBPL2, TMCC2, RAB11FIP4, KCNK10, DCAF16, INKA1, L3MBTL3, SDC4, CES3, MTRR, SLC47A1, A2ML1, ZNF843, THAP8, KCNMB3, MBD3, FBXO33, PAX7, MFAP5, BICDL1, ARRDC3, MSL1, OGFRL1, SEC31A, PLD5, KCNN3, GINS2, PHOSPHO1, ATP6V0E2, HPR, PTPN21, TRIL, CTNND2, AQP7B, ZNF28, TBC1D17, MTRF1, RASL10B, ZNF181, HES5, GOLGA8B, COX10, LAMC3, ST6GAL1, CRACR2A, JAKMIP2, COPG1, IGFBP4, SACK1G, ADAMTS8, TAF6L, RFT1, PCDHGB5, GAREM2, MT1M, TUBGCP5, CSF1R, FBXO4, ZNF45, DIO2, FAM184B, ACAD9, MRPS25, TNS3, CIPC, MARF1, SIRT5, MAP1LC3A, CSNK2A1, BRI3, WFDC1, ADAMTS2, LCORL, TMEM74, ADGRE5, STARD10, REXO5, PAGR1, HEATR6, CDT1, NOG, CEP83, GNA15, ORC3, PAWR, CRB2, SLC37A3, GTPBP3, RAB29, HS6ST1, PSMB2, SERF1B, SHC4, SLC31A1, ZNF77, TMEM150C, CHI3L2, CDH4, ARHGEF26, CDNF, CCPG1, MAPK4, BAHD1, KDM7A, TULP2, RGS19, NTN5, ST8SIA5, SLC30A1, CTXND1, KCNC4, CHADL, PTHLH, RCC2, BHLHE41, GOLPH3L, PDE8B, PSTPIP1, QDPR, GPC4, MAGIX, MARCO, SMPD2, ALYREF, GRIK1, PDE4DIP, SYNM, VN1R1, CARMIL1, TEPSIN, FAM131C, ZCCHC12, CYP39A1, ZNF100, DHX29, ATP2A3, ANTXR1, ITGB8, UQCRC2, ABLIM3, FBXO2, PRKD3, GRIPAP1, TDP1, RASAL3, MED24, LRRC73, HDAC5, CCDC86, MXRA5, POLR2J2, ITPKB, OGFR, ADCY4, TMEM63B, ARPC4, NOS2, ADAT2, CCHCR1, CAPN5, PRRG4, SLC25A37, TSHR, TLX2, SPSB2, PRR11, SYPL2, SMPX, FANCC, NRSN2, SLC25A16, KRABD5, MEGF9, PSPN, NAPA, PPM1D, LOC728743, ARHGEF40, GOLGA8R, SMYD2, NSMCE4A, INTS13, MT1E, AQP6, TAC3, MIGA2, UBAP2L, LONRF3, PANK2, CRH, AKR1C1, HMG20B, ZFAND4, GCLM, IRS1, DHDDS, KLHL17, CRKL, LIG4, SLC5A11, ZNF358, SRL, KCNJ10, VAT1, LTC4S, IL21R, FBN2, NDUFA10, COG1, GTF3C3, BTD, HR, TRIP10, SLC16A6, MYCBPAP, DUSP15, TUBB, OTOF, STARD7, SLC43A2, ID2, ROR1, RANBP3L, PCYT1A, SMIM10L2B, CRYZL1, KHDC4, KIF7, CA10, TFAP2E, SAAL1, VWA5A, TFIP11, CALM3, ZNF433, CCDC69, MYRIP, TRIM67, PLA2G4F, CYP2S1, ACO2, SIDT2, RUFY1, SERGEF, PFKFB2, FBXO32, TAL1, SLC4A5, TRMT10A, NXT1, SCN9A, ATF1, CLCN7, HNRNPAB, NAA35, CORO6, CHMP6, HMGB2, VSTM4, ZNG1A, BMP4, ASPN, CHID1, SMC2, ABCB6, TPST2, NAT10, TMED4, ZNF582, RBPMS2, LNX2, UNC5CL, PCYOX1L, MRC1, HAS2, PRDM1, RAD51C, EFCAB11, MDH1B, ZNF169, JAM2, KCNE4, ALPK3, YME1L1, TRIM26, DHRS9, ZDHHC5, ZNF317, MR1, SAXO4, PAQR4, MTUS1, PDLIM4, ILK, HTR1A, HMGCS1, CCDC134, ADAM28, GAP43, NCOA5, DYRK3, GMEB2, TOM1L1, CFAP263, NSMF, STX6, TIGD1, ZNF354A, SNX22, THOC6, GNG4, RAVER2, CAMK2G, SYK, STARD3, ALKBH6, ZNF596
Column: 41514_2025_258_MOESM2_ESM.xlsx-S9C_ROSMAP_HCN_IG-Unnamed_1

Genes (1156): ZNF84, NKX2-1, RASSF3, SMC2, HPSE2, ARF1, CIPC, IRS1, VWC2, SPC24, TAC3, PRRG4, FAM161B, NUDCD3, CYP39A1, FAM13B, LIPG, NWD1, TVP23A, RINT1, LZTS1, NOS2, TMEM209, PRSS35, ANXA11, LGI2, ARHGEF40, TMEM177, STPG2, PPM1D, MUTYH, SNX24, ALG14, POLA1, COL26A1, FMO2, FBN2, DAW1, POLR2J2, HEXIM1, KCNE4, GCNT1, TBC1D1, TRMT10A, ROS1, GCA, COA1, RFT1, TOP2B, LRRC73, SDC4, PMS2, BCKDK, PBX4, RFX8, LGMN, ATF5, FBXL3, ZCCHC12, GPN2, DHX29, ENDOV, PC, CRHR1, PICK1, NME2, ADAMTS8, SERF1B, HECTD3, PJVK, NTN5, RIMS4, GOLPH3, CCDC86, ADGRG6, GPC4, CA2, DIMT1, CTNND2, ZNF860, PCCB, LRRC40, PSMB2, TCERG1L, SAAL1, GPT, RNASEH2C, HNRNPAB, MT-ND4, PCDHGB5, NFATC2IP, ZKSCAN4, SPHK1, KHDC4, TATDN1, ADGRE5, RGS14, FAR1, EIF2B1, CHADL, CES3, CARMIL1, PHOSPHO1, WIPF2, CHML, OGA, OSR1, PRSS22, BPHL, MRPS16, SSUH2, TMEM80, MTF1, ADTRP, GJA4, SLC37A3, RGPD3, PRSS53, BRI3, KLF5, TFCP2, SLCO2A1, CFAP119, IKZF1, MMRN1, ZNF836, BABAM2, CALM3, TIMM44, DDR2, TUBD1, TNFRSF25, ITGBL1, COL8A2, SPIRE1, PLCXD3, MPST, HIC1, SIGLEC8, NAA35, PHF23, AP1G2, GTF2IRD2B, SGF29, C17orf100, SCARF2, ZNF347, GLP1R, GNMT, BICDL1, LLGL2, NEUROD6, PSPN, SLC22A6, SDC1, SYT6, C1QL2, TRIM5, USP13, CRMP1, ZNF227, SLFN13, LNX2, TSHR, HS3ST2, BATF, TAB2, WDR86, NEBL, TOM1L1, LRMDA, FAM163A, RBM12, NINJ1, TCEANC, ENDOG, SERGEF, GIMAP5, GRAMD1C, TULP2, ZNF547, DUSP22, GRIK1, RNF182, HTR1A, LLPH, GCC1, ZFP69, ACO2, PRKAG3, TTC5, ST6GAL1, IFIH1, DPYSL4, MTUS1, VCAN, POLR1B, TLR7, ZNF69, SERTM1, SAMD4A, CSDC2, DDX39A, TRIM67, LHFPL5, VWA5A, PXDC1, PAQR4, KCNC4, CCDC74B, LRRK1, TCF7L1, SLC16A14, PRDM1, NR2F1, SPAG9, ARNT, CAPN5, PNKD, ZNF205, NHERF1, NRSN2, ZNF354A, LIG1, AKAP1, DYNC2LI1, OR7A5, MARF1, MAP3K13, KDM3A, CEP83, ANO7, PRR11, TFAP2E, PDE4DIP, P3H4, ZNF366, SYNM, CCDC85C, ALKBH8, CEBPZOS, GRIPAP1, HDAC5, STX6, HMGCS1, SLC15A2, CCDC149, SPACA6, CIDEA, TMEM223, PIK3C2A, NBPF26, PHKA1, ACAD9, KLHL17, RFC4, ZNF592, PRDX6, PLEKHG4, TFIP11, DCT, SIRPA, ZNF100, BORCS6, ZFP62, NKX3-1, RRAD, ZFP82, PLD5, GAS2L1, SIRAL2, ZNF77, SHC3, SLC25A53, MT1E, SFMBT2, CCDC32, ECE2, WWOX, ALKBH6, TMEM88, FCGBP, PSD2, HMG20B, AP2B1, NRAP, CADPS2, ADAD2, ADRB2, GTPBP3, A2ML1, TTLL11, MSANTD4, SLC35F2, SLC6A9, KRABD5, AKR1C1, PAFAH2, KLF3, TUBA1A, TAF6L, SERPINB8, LRRC3, MED24, MFAP4, SMAD7, SKIDA1, TPP2, CASC3, CHI3L2, MAF, SLC25A37, MED31, SPSB4, CFD, FAM217B, TSPAN9, ELMO3, NXPH1, TASP1, OGFR, TNFRSF10D, FIBCD1, CABLES2, ZNF98, GNB3, AIFM3, FIG4, MAGIX, GCLM, ZNF157, CORO6, KCNK15, TNS3, TBC1D10C, LRRC41, GTF3C3, FAM131C, TGM1, RHCG, PPEF1, USH1C, CLCC1, CYP2B6, RHCE, EZH1, ANKRD31, PTP4A3, CDK2AP1, QDPR, OSBPL11, PRDM4, RSPO3, P2RX6, PDZRN3, DUS2, BMP4, TFEC, FBXO2, CDT1, RBM3, ADAMTSL2, ARK2C, ACY3, MAP1LC3A, SGK2, AKR7A3, RABIF, HMGA1, ABLIM3, CEP63, GSTK1, NUDT13, ADAM32, BLTP2, CHLSN, NAGLU, ADAT2, PRELP, SPSB2, MDH1B, DCAF16, SAP30L, LIG4, NAPA, GLE1, AMBN, MLXIPL, SCX, PYGB, PARPBP, PLK4, ARSF, ALPK3, MDK, GLUL, RHBDD1, PTPN13, RIN2, CTXND1, ZNF35, CDPF1, CYP2S1, FBXO4, ARMCX5, ZNF14, ZBTB17, SASH1, IVNS1ABP, REXO4, SLC25A45, IL12RB1, ZNF561, MRPL39, LCORL, VSTM4, HLA-DOA, RBM45, TAFA4, PFKFB2, DHX15, FN3KRP, METTL16, ADCY8, HTR3B, SMYD2, HEATR6, DIS3, STEAP1, SEMA5A, KIF5A, GFAP, REXO5, CFP, ZNF112, CA10, TRPM6, GOLPH3L, ADAMTS2, SLC35C1, BRAP, CCDC127, ZFTA, PXMP4, CDCA4, CAB39L, DMRT2, AVL9, CARD6, TRPV3, ITPKB, SLC41A3, OR2M3, MTO1, TENT5C, SLIT1, PAWR, TMCC2, TM9SF4, PCK1, MRC1, BNC2, MSI1, PLA2G5, OTUD5, HPR, QSOX1, MCUR1, ZNF385C, DPY19L1, DHDDS, GABPA, CSNK2A1, RUFY1, ABCA1, VSIG10L, RAB24, PLEKHF1, CRYZL1, ORC3, FAM167B, MRI1, IPO11, ELOVL6, THOC6, RANBP3L, RCBTB2, CAPS2, ZNF790, CMTM4, CYTL1, TMEM150C, PSMD11, NEB, ZNF596, IGFBP4, SLC43A2, PIGB, CCDC102A, ICOSLG, IGFBP3, ZNF616, RNASEL, CWF19L1, GNG4, PTPN21, ATF1, ZNF441, MRPL30, SH3RF2, KCNJ10, CCDC134, ZKSCAN5, TPH2, DKK1, SORL1, TRIR, TMEM115, ABCA6, CFAP263, ZNF2, MARCO, ZNF181, SIRT1, ZNF385A, IMMT, PHF14, CHMP6, GPR3, CHID1, TIGAR, ST8SIA1, CDH4, TWNK, PAGR1, BMP8B, PTPRU, SMG7, VEZT, SLC47A1, PPM1H, ARHGEF26, KRT19, SH3PXD2B, TBC1D17, GK, STARD10, CD37, TUBB, OSBPL2, FBLIM1, ZNF682, EEF1AKMT2, SEC31A, TXK, ZNF740, HBA1, SOX12, TSLIG1, RASGEF1B, SRL, B4GALT5, COX10, SLC9A8, SIRT4, DEK, ZNG1A, RET, LINGO2, ANKRD37, RBIS, ZNF229, UNC5CL, EID2B, JAM2, ATP6V0E2, ARSJ, MRPL34, PRKACA, HEPH, CCNJL, PPDPF, PCDHB7, BAHD1, MEGF9, TWIST1, DDX3X, GOLGA8R, TRAIP, GOLGA8B, NUCB2, PPP2R1A, SLFN5, PANK2, CSRP1, ZNF90, ANO6, TCN2, PLXNC1, BMP8A, KCNIP1, PGBD1, ERICH1, MAD2L2, RAB3IP, CSF1R, TRAF3IP2, CLCN7, CSKMT, CATSPERT, KCNK13, TRIM26, HR, EMC8, ILK, PDLIM4, KEAP1, DNAAF10, NFKBIA, TXLNG, PYGM, COA6, TPST2, OGFRL1, PRKG2, ZBED5, ME2, TUBB4B, CPNE2, PET100, MT1F, LOC102724594, VAT1, IL21R, ADAMTS4, MT1G, SIDT2, C3AR1, ZNF250, DUS4L, PNOC, OTOA, TXN, DGCR2, NAT16, NEDD9, EFCAB11, CRYZ, BDH2, GPC3, ANTXR1, RPS2, SLC5A11, MAF1, IMMP2L, DRAXIN, LXN, PARN, SH2D4A, JMJD7, FECH, SAG, RAD51C, ZNF524, ETNK2, ALDH8A1, CRACR2A, MXRA5, TNFRSF13C, MTRF1, SMOC2, FEZF2, GINS2, ST8SIA5, DXO, SLC26A1, CYP2U1, JAKMIP2, PRMT9, PHYHD1, DHRS9, ASCL1, TRAPPC2B, AGFG2, SYTL4, ZFYVE1, C4orf54, CNOT10, GPR83, CLCN6, C4A, BRPF3, MR1, AREL1, H2AC15, CTPS2, SOCS2, ZNF268, SNX22, PHF7, GAREM2, SLC25A22, HES5, CENPO, RASL12, AKAP19, RSPRY1, TAF3, PIRT, LPCAT2, KCNK10, KLB, RUNX2, SELPLG, SEMA3C, GID4, SHISA2, ALDH1L2, IDE, DRC8, KCNMB3, DZANK1, P3H2, IQANK1, PCF11, ENPEP, KPRP, MAPK4, RND3, DDN, FIBP, FAM181A, L3MBTL3, MTRR, TMEM14B, SPIN4, TMEM107, LEPR, GARNL3, VPS26C, RASAL3, ARL17A, ATP2A3, ZNF169, TLX2, VMP1, SSTR1, RAVER2, UST, RBL1, FAM177B, PLA2G4F, TIMELESS, NCOA5, TRIM45, PGD, HHIPL1, PNMT, DCAF1, HHATL, ZNF627, NRDC, SAXO4, ABTB2, MAPK8, FRMPD1, TMED4, SPRED1, UNC13C, CD248, PAX7, ZNF45, OTOS, STK38L, MIER1, GALR1, RAB40A, MKX, PEPD, OR3A2, GPRC5B, CREBL2, DEPTOR, RBM38, SRSF4, MRPL42, CHST6, ZNF665, CENPE, FBXO33, SIMC1, AEBP1, BCHE, ADAM28, ROR1, BMPR1A, ARPC4, LYRM7, UQCRC2, MAP3K5, CARD11, DNAJC2, MEIS3, NEU3, MYLK, BTD, BDKRB2, SCN9A, KCNC2, NOG, IFITM10, INTS13, FZD1, PTGS1, XRCC2, RCVRN, TMEM74, SAMD1, KPTN, LTB4R2, AZGP1, ESYT1, SNAI3, ANKFY1, HSD11B2, COL24A1, POFUT3, FANCD2, CEP57, NCALD, NPEPPS, SHC4, LYPD6, TH, BMAL1, PCYT1A, FAM43A, ZNF28, STARD7, DDX55, SACK1G, MFAP5, MRPS25, ZNF432, CCPG1, SLC25A16, SULF2, CRH, RRAGB, RAB29, PGAP3, PDP2, BLNK, ZMYM6, HAPLN1, HACL1, MPZ, ID2, SLC4A5, INKA1, GLI1, ZNF843, SLC2A4RG, TEPSIN, FILIP1L, NUDT19, UCKL1, CHST7, MT1H, NUTM2D, TRIM4, HTR3A, ETV1, AK3, TGFB1, C11orf97, NSMCE4A, RGS19, HS6ST1, DRGX, CYP26B1, TUSC1, TOPBP1, RBPMS2, ARMC5, ELMO2, PTPN1, UBASH3B, ASPN, RAI14, THSD7B, CSTF3, GRHL1, EDEM2, FGF18, MOV10L1, SRM, SMPD2, TRPM3, BTBD2, ZDHHC13, MAP1LC3B2, SPN, PHKG1, ITGB8, BBS9, TMEM63B, TRIP10, BLMH, HK3, YPEL3, SIRT5, PRKD3, FPGT-TNNI3K, ALKAL2, KDM7A, GPR68, HBB, SRRT, IGLON5, VN1R1, BHLHE41, MIER3, PLPPR1, KCNN3, COPG1, HAS2, MIGA2, PPM1M, AMD1, ARHGDIA, MKRN3, ARRDC3, MCPH1, ADHFE1, PCDHGA11, STMN3, SLC38A2, PFKFB3, ZBTB47, YME1L1, RPS6KA6, ZNF420, RUBCNL, ABCB6, HMGN2, MT1M, PTCD1, MRAS, TMEM273, ADORA2A, RLBP1, LTBP2, FIGNL2, TMEM229B, LAMC3, PIGP, HBA2, FAT1, IGFN1, NDUFA10, FIZ1, ADNP, PARVA, RPH3A, CCDC69, ZNF641, GSTM4, SPARC, COLEC11, RAB6C, TDP1, ZNF433, WDR55, CD8B2, PI16, MACROD1, ADCY4, TRH, ZNF726, VCP, FGFRL1, TIGD1, STARD3, C5orf34, ZNF442, LARS2, MFAP3L, GAP43, AHCYL2, BUB1, PRKG1, TUBGCP5, SNORC, KIF7, DUSP15, C18orf32, PDLIM7, GTF2H3, PTGFRN, ZSCAN16, SLC39A12, GPR34, MT1X, CAMK2G, CCDC136, KCNIP3, FBXO32, ABCG8, THAP8, NXPH4, CRTAC1, PHETA1, YBEY, LDLRAD3, NPIPB13, ZFAND4, PCYOX1L, PLEKHA1, CNRIP1, ZNF480, HSPA2, CFAP92, C3orf70, CDK9, CCDC160, LONRF3, OR7C1, SELENOP, CRY2, NSMF, ZNF358, ZNF582, ZNF317, LASP1, FOXRED2, WFDC1, KIRREL2, HS3ST4, TM7SF2, PSTPIP1, SH2D6, KCNJ8, PLIN1, GMEB2, DENND2B, NXT1, EDA2R, MSL1, ZNHIT6, MTG2, SYPL2, NFYA, PDE8B, RASL10B, HMGB2, CRKL, SLC25A18, OTOF, TRAPPC11, FANCC, PCED1A, MAN2B2, ZFYVE19, POC1A, EXOSC1, MCOLN3, C1QL1, SMIM10L2B, MAP3K7, PPP2R5C, SPON2, ACTG1, ATG9B, CDNF, NAT10, USP6NL, NSUN4, CLEC9A, GMNC, ADAM15, SLC16A6, IL36R, PLAA, KRT17, CAMK2N2, DHX32, ARL8A, SLC31A1, SLC30A1, COG1, RPS19BP1, HK2, EVC2, SMPX, DIO2, HMGCR, RCC2, SALL1, MEPCE, RAMP1, MAN2A2, SOCS4, CCDC122, ALYREF, JRKL, CINP, PDGFD, LTC4S, FZD9, SPRY4, TRIL, UBAP2L, RPL29, SDSL, MNAT1, ZNF566, SH3RF1, SMURF1, MYRIP, MBD3, SLCO4C1, SPAAR, CORO2B, SPCS3, CRB2, SYK, DYRK3, CYP2J2, GRIN2D, MYCBPAP, GNA15, ZBBX, ALS2, THUMPD2, PTHLH, ZDHHC5, NBPF10, FAM181B, ITGB7, B3GALNT2, ADAMTSL4, GFER, CCHCR1, FAM184B, ZC3H10, USP28, RAB11FIP4, VAMP1, HTR2A, GHDC, TNFRSF21, TAL1, AQP6, SEC14L2, POC5
Column: 41514_2025_258_MOESM2_ESM.xlsx-S9C_ROSMAP_HCN_IG-Unnamed_2

Paper: PMC12267417 (part 2 of 3)
